Paper: PMC10774231
Source: Rummagene, which extracts columns of genes from supplementary tables. Genes are given as human symbols even where the study used another organism, and not in the table's order.

Column: Table4.xlsx-UC_Targets-Table_S4_Molecular_targets_associated_with_UC; Table7.XLSX-UC_Targets-UC_Targets
Caption: Click here for additional data file
Genes (1344): AADAT ABCB1 ABCB6 ABCG2 ABCG5 ACACA ACAD8 ACAT2 ACE ACE2 ACHE ACKR3 ACP1 ACSBG1 ACTA2 ACTR1A ACTR3 ADA ADAD1 ADAM17 ADAMTS13 ADCY3 ADCY7 ADGRL2 ADIPOQ ADM ADORA2A ADORA3 ADRA1A ADRA2A ADRA2B ADRB2 AFM AFTPH AGA AGER AGFG1 AGT AHR AHSA1 AHSG AICDA AIMP2 AKAP13 AKR1B10 AKT1 ALB ALDOB ALPI ALPP AMACR AMY1A AMY1B AMY1C AMZ1 ANGPTL4 ANKRD30A ANKRD55 ANKS1B ANP32E ANTXR2 ANXA1 ANXA2 AOC1 APBA1 APC APEH APEX1 APLN APOA4 APOBEC3A APOBEC3A_B APOE APOH AQP8 AREG ARG1 ARHGAP24 ARHGDIA ARHGEF2 ARHGEF28 ARHGEF6 ARHGEF7 ARMH1 ARPC2 ARR3 ARRB2 ARSA ASAP2 ASCC1 ASMT ASPRV1 ATAD1 ATF3 ATF4 ATF6 ATG16L1 ATG5 ATG9A ATN1 ATOH1 ATXN2 ATXN2L AURKA AZIN2 B2M B3GAT1 BACH2 BAHD1 BANK1 BAX BBC3 BCKDHA BCL2 BCL2L12 BCL3 BECN1 BEST1 BEST2 BIN1 BIRC2 BIRC3 BLTP1 BMP7 BMS1 BPI BRAF BRD2 BRINP3 BRS3 BRWD1 BSN BTNL2 BUB1B C17orf67 C1orf141 C4A C4B C4BPB CA1 CA2 CABIN1 CALCA CALHM6 CALM1 CALM2 CALM3 CAMK2A CAMK4 CAMKMT CAMP CARD8 CARD9 CASP1 CASP3 CASP9 CASR CASZ1 CAT CAVIN3 CBFA2T3 CBLL2 CBR1 CBS CCDC88B CCHCR1 CCL11 CCL2 CCL20 CCL21 CCL24 CCL25 CCL26 CCL27 CCL28 CCL3 CCL4 CCL4L1 CCL4L2 CCL5 CCL8 CCN2 CCND1 CCNDBP1 CCNE1 CCNY CCR1 CCR3 CCR5 CCR6 CCR7 CCR9 CD14 CD160 CD163 CD19 CD1A CD207 CD209 CD226 CD24 CD274 CD28 CD33 CD34 CD37 CD38 CD40 CD40LG CD44 CD47 CD55 CD6 CD68 CD74 CD80 CD86 CD99 CDAN1 CDH1 CDH11 CDH13 CDH3 CDK2AP2 CDKAL1 CDKN1A CDKN2A CDKN2D CDX2 CEACAM3 CEACAM5 CEACAM6 CEACAM7 CELSR3 CEP43 CFB CFLAR CFTR CGN CHEK1 CHGA CHI3L1 CHMP2B CHMP5 CHP1 CHPT1 CHRNA3 CHST15 CHST2 CISH CIT CITED2 CLCN2 CLCN5 CLDN1 CLDN18 CLDN2 CLDN4 CLDN7 CLEC10A CLEC11A CLEC16A CLEC2D CLEC4A CLEC7A CLOCK CLU CMC1 CNR1 COL18A1 COL2A1 COL6A1 COMMD1 CORIN COX5A COX7A2L COX8A CPAMD8 CPEB4 CPOX CRB1 CREBBP CREM CRH CRHR1 CRHR2 CRK CRNKL1 CRP CRX CRYGD CRYZ CSF2 CSNK1E CTBS CTF1 CTLA4 CTNNB1 CUZD1 CX3CL1 CX3CR1 CXADR CXCL1 CXCL10 CXCL12 CXCL13 CXCL14 CXCL16 CXCL2 CXCL5 CXCL6 CXCL8 CXCR1 CXCR2 CXCR3 CXCR4 CXCR6 CYBA CYGB CYP21A2 CYP26B1 CYP27B1 CYP2A6 CYP2B6 CYP2C18 CYP2C19 CYP2C9 CYP2D6 CYP2E1 CYP3A4 CYP3A5 CYP4F3 CYP7B1 CYTH1 D2HGDH DAG1 DAO DAP DAPK1 DBNL DCAF1 DCC DCTN4 DDIT4 DDR1 DDX39A DECR1 DEFA5 DEFA6 DEFB1 DEFB103A DEFB103B DEFB104A DEFB104B DEFB4A DEFB4B DENND1B DERL2 DHDDS DHX16 DLD DLG5 DMBT1 DMD DMRT1 DNAJB1 DNAJB5 DNMT3A DOCK11 DPEP1 DPH5 DPP4 DSG2 DUOX2 DUOXA2 DUSP1 DUSP16 DUSP29 EARS2 EBI3 EBNA1BP2 ECM1 EDNRA EED EEF1AKMT2 EFNA5 EGF EGFR EGLN2 EGLN3 EGR1 EIF4E ELANE ELAVL2 ELF3 ELMO1 ENG ENO1 EPHB2 EPHX1 EPN3 ERAP1 ERAP2 ERBB2 ERN1 ESR1 ESR2 ETS1 F11R F12 F2 F2RL1 F3 F5 F9 FAAH FABP2 FAM107A FAM177A1 FAM217B FAP FAS FASLG FASN FBLN5 FCAR FCGR1A FCGR2A FCGR3A FCGR3B FCRL3 FERMT1 FFAR2 FGF2 FGF7 FGFR1 FHIT FHL2 FIBP FKBP15 FKBP5 FLNB FLT1 FNBP1 FNDC3A FOS FOSL1 FOXO3 FOXP3 FPR2 FSD1 FSD1L FUT2 FUT3 FUT4 FZD1 FZD3 FZD4 FZD5 GABPA GADL1 GAL3ST1 GAL3ST2 GALM GAS7 GATA3 GATD3 GCKR GDE1 GDF11 GDF15 GEM GGTLC1 GH1 GHR GHRL GHSR GLB1 GLI1 GLYAT GNA12 GNAI2 GNAO1 GNB4 GNG11 GORASP1 GP2 GPBAR1 GPER1 GPR12 GPR15 GPR18 GPR183 GPR35 GPR42 GPR55 GPR65 GPX1 GPX2 GRAP2 GSDMB GSTK1 GSTM1 GSTP1 GSTT1 GTF2H1 GUCA2A GUCA2B GUCY2C GZMA GZMB GZMM H1-0 H2AX HAMP HAT1 HAVCR2 HCRT HCRTR1 HDAC1 HDAC11 HDAC7 HERC2 HES1 HGF HHIP HIC1 HIF1A HIPK1 HLA-A HLA-B HLA-C HLA-DOA HLA-DPA1 HLA-DPB1 HLA-DQA1 HLA-DQB1 HLA-DQB2 HLA-DRA HLA-DRB1 HLA-DRB3 HLA-DRB4 HLA-G HMGB1 HMOX1 HNF1B HNF4A HNF4G HNMT HORMAD2 HP HPGD HPGDS HRAS HSD11B2 HSF2 HSP90AA1 HSP90B1 HSPA14 HSPA1A HSPA1B HSPA1L HSPA2 HSPA4 HSPD1 HTR3A HTR7 HTRA1 IAPP ICAM1 ICAM2 ICOSLG IDH1 IDO1 IDUA IFIH1 IFITM1 IFITM3 IFNA1 IFNA13 IFNG IFNGR1 IFNGR2 IGF1 IGF1R IGF2 IKZF1 IL10 IL10RA IL10RB IL11 IL12B IL13 IL13RA2 IL15 IL15RA IL16 IL17A IL17B IL17C IL17D IL17F IL17RB IL17RC IL17RD IL17REL IL18 IL18BP IL18R1 IL18RAP IL19 IL1A IL1B IL1R1 IL1R2 IL1RN IL2 IL20 IL21 IL22 IL23A IL23R IL24 IL25 IL26 IL27 IL2RA IL33 IL33R IL34 IL36R IL37 IL4 IL4R IL5 IL6 IL6R IL6ST IL7 IL7R IL9 ILK IMPACT INAVA ING1 INPP5D INS-IGF2 INSR INSRR INTS11 IRAK1 IRAK2 IRAK3 IRF1 IRF4 IRF5 IRGM ISG15 ISG20 ISYNA1 ITCH ITGAE ITGAL ITGAM ITGAV ITGAX ITGB1 ITPA JAK1 JAK2 JAK3 JAZF1 JUNB KCNMA1 KCNN1 KCNQ2 KDR KEAP1 KHDRBS1 KIAA1614 KIF21B KIR2DL1 KIR2DL2 KIR2DS3 KIR2DS4 KIR3DL1 KLF2 KLK1 KLRC4-KLRK1 KLRK1 KNG1 KRAS KRIT1 KRT1 KRT20 KRT7 KRT8 KSR1 KYAT1 KYAT3 LACC1 LAIR1 LAMB1 LAMC2 LAMTOR2 LANCL1 LANCL2 LARS1 LATS1 LCN2 LCT LDAH LEP LEPR LGALS1 LGALS14 LGALS3 LGALS3BP LGALS4 LGALS9 LILRB4 LINC02210-CRHR1 LITAF LOC102723407 LOC102724197 LOC102724971 LOC107987479 LPAR2 LPAR6 LPL LRG1 LRP5 LRP6 LRRK2 LSAMP LSP1 LTA LTF LURAP1L LXN LY86 LY96 LYN LYPD8 LYRM4 LYZ MACF1 MAD2L1 MADCAM1 MAF MAGEC2 MAGI2 MAGT1 MAML2 MAP2K2 MAP2K7 MAP3K14 MAP3K8 MAP6 MAPK1 MAPK14 MAPK3 MAPK8 MAPK9 MAPRE1 MAPRE2 MARCHF1 MARCHF3 MARCO MARVELD2 MASP2 MAZ MBL2 MBTPS1 MCL1 MDFIC MDK MDM2 ME1 MED25 MEFV MEP1A MEPE MET MFSD2A MGAT5 MGLL MGMT MIB1 MICA MICB MIF MIP MKNK2 MKS1 MLC1 MLH1 MLKL MLN MME MMP1 MMP10 MMP12 MMP13 MMP14 MMP2 MMP24OS MMP28 MMP3 MMP7 MMP9 MNAT1 MOK MPG MPIG6B MPO MPRIP MPZ MR1 MS4A1 MSH2 MSH3 MSH5 MSH6 MSI1 MSMP MST1 MST1R MT-CO1 MT-CO2 MT-CYB MT-ND4 MT1A MTFMT MTHFR MTR MTRR MUC1 MUC12 MUC13 MUC17 MUC2 MUC20 MUC3A MUC3B MUC4 MUC5AC MUC5B MUC6 MUL1 MUTYH MXI1 MYC MYCN MYD88 MYDGF MYO9B MYOD1 MYRF NAAA NAMPT NAT1 NAT2 NCAPD3 NCKIPSD NCOA3 NDFIP1 NDRG1 NDUFA13 NDUFS7 NEDD9 NEK6 NELL1 NEU1 NEURL1 NFATC1 NFATC2 NFE2L2 NFKB1 NFKBIA NFKBIL1 NFKBIZ NGF NKD1 NKX2-3 NLRP12 NLRP3 NLRP7 NOD1 NOD2 NOS2 NOS3 NOTCH1 NOX1 NPEPPS NPR1 NPSR1 NQO1 NR0B1 NR0B2 NR1D2 NR1H2 NR1H4 NR1I2 NR1I3 NR3C1 NR4A1 NR5A2 NSFL1C NSG1 NT5C3A NT5E NTF3 NTN1 NTRK1 NUCKS1 NUDT1 NUP62 NXF1 NXPE1 NXPE4 OCLN ODC1 OGG1 OLFM4 OPN1LW OR10A4 ORM2 ORMDL3 OSMR OTUD3 P2RY13 P2RY14 P4HB PADI2 PADI4 PAEP PAG1 PAK1 PANX1 PANX2 PARD3 PARK7 PCBP4 PCNA PCYT1B PDCD1 PDCD4 PDE4A PDZK1IP1 PECAM1 PER2 PER3 PERCC1 PF4 PGA5 PGD PGLYRP1 PI3 PIK3CA PIK3CB PIK3CD PIK3CG PIK3R1 PIK3R3 PINK1 PKIG PKM PLA2G1B PLA2G2A PLA2G6 PLA2G7 PLAAT4 PLAU PLB1 PLBD2 PLCG2 PLCL1 PLEK PLIN2 PLK2 PMP22 PNKD PNN POLDIP2 POMC PON1 POP5 POP7 POPDC1 PPARA PPARG PPIG PPP2R3C PRDM1 PRDX1 PRDX3 PREP PRKAR1A PRKCB PRKCQ PRKN PRMT5 PROCR PROM1 PROSER1 PRRC2A PRTN3 PSD PSG2 PSMA7 PSMD7 PSMG1 PSTPIP1 PTCH1 PTEN PTGDS PTGER4 PTGIR PTGS1 PTGS2 PTK2B PTPN11 PTPN2 PTPN22 PTPN4 PTPN6 PTPRC PTPRS PTX3 PUS10 RABEPK RABGEF1 RAC1 RAD51 RAG2 RAP1A RARRES2 RASSF1 RAVER1 RAVER2 RBM45 RBM47 RBMXL1 RDX REEP6 REG1A REG4 REL RELA RGS14 RIBC2 RIC8B RIPK1 RIPK2 RIPK3 RMC1 RMI2 RNASE2 RNASE3 RNF128 RNF186 RNF19A RPAIN RPGR RPLP2 RPP14 RPS19 RPS6KB1 RPSA RPTOR RRM2B RTEL1 RTF1 RTL1 RUNX2 RUNX3 S100A1 S100A12 S100A8 S100A9 S100B S1PR1 S1PR5 SAT1 SBNO2 SCNN1B SCNN1G SCYL1 SDC1 SEC14L2 SELE SELENOS SELL SELPLG SEMA3E SEMA6D SERPINA1 SERPINE1 SERPINE2 SERPINF1 SETD1A SETMAR SF3B6 SFMBT1 SFRP1 SFRP2 SFTPD SGK1 SGPP2 SGSM3 SH2B3 SH3TC2 SIAE SIRAL2 SIRT1 SKAP2 SLC11A1 SLC11A2 SLC12A9 SLC15A1 SLC16A1 SLC1A5 SLC22A23 SLC22A4 SLC22A5 SLC23A1 SLC25A20 SLC26A3 SLC35A1 SLC39A11 SLC39A8 SLC3A2 SLC40A1 SLC44A4 SLC52A1 SLC5A8 SLC68A1 SLC6A14 SLC6A4 SLC9A1 SLC9A3 SLC9A8 SLCO6A1 SLPI SLURP1 SMAD2 SMAD3 SMAD4 SMAD7 SMO SMOX SMPD1 SMUG1 SNX20 SOAT1 SOCS1 SOCS3 SOD1 SOD2 SOX2 SP1 SP140 SPG7 SPHK1 SPMIP7 SPN SPP1 SQSTM1 SRC SST SSTR4 ST6GALNAC1 STAT1 STAT3 STAT4 STAT5A STAT6 STK11 STK38 STK39 STMN1 STUB1 STX2 SUB1 SUCNR1 SULT1E1 SUOX SYT1 TAAR1 TAC1 TACR1 TACR2 TAGAP TAP1 TAP2 TAX1BP1 TBC1D24 TBC1D9 TBPL1 TBX21 TBXAS1 TCEAL1 TCERG1L TCF4 TCF7 TCF7L2 TCN2 TERF2 TERF2IP TERT TET2 TFF1 TFF2 TFF3 TFPI2 TFRC TG TGFA TGFB1 TGFB2 TGFBR2 TGM2 THADA TIA1 TIAL1 TIGAR TIMP1 TIMP3 TJP1 TLR1 TLR2 TLR3 TLR4 TLR5 TLR6 TLR7 TLR8 TLR9 TM6SF2 TMBIM1 TMEM258 TNC TNF TNFAIP3 TNFAIP6 TNFRSF10C TNFRSF11A TNFRSF11B TNFRSF14 TNFRSF17 TNFRSF1A TNFRSF1B TNFRSF6B TNFRSF9 TNFSF10 TNFSF13B TNFSF14 TNFSF15 TNIP1 TNK2 TNXB TOLLIP TOM1 TP53 TP63 TP73 TPD52L1 TPH1 TPM3 TPMT TPTEP2-CSNK1E TRAF3 TRAF3IP2 TRAF5 TRAIP TREM1 TRIM13 TRIM15 TRIM58 TRPA1 TRPV1 TRPV2 TRPV3 TRPV4 TSC1 TSLP TSPAN14 TUBA1B TUBB6 TUFM TUSC3 TWIST1 TXN TXNIP TYK2 UBAC2 UBASH3A UBE2L3 UBE4A UCN UCP2 UGT1A1 UGT1A7 ULK1 UPF1 UQCR10 USO1 USP12 VCAM1 VCAN VCL VDR VEGFA VIM VIP VIPR1 VNN1 VWF WAS WIF1 WNK1 WNT11 XBP1 XRCC1 XRCC3 YAP1 YDJC YWHAZ ZAP70 ZBP1 ZBTB16 ZEB1 ZFP90 ZGPAT ZMIZ1 ZNF281 ZNF300 ZNF365 ZNF410 ZNF649 ZNF77 ZNF831 ZPBP2

Column: Table5.xlsx-Overlap-Table_S5_Molecular_targets_of_CGBRE_associated_with_UC
Caption: Click here for additional data file
Genes (171): ABCB1 ABCG2 ACE ACE2 ACHE ACP1 ADA ADAM17 ADORA2A ADORA3 ADRA1A ADRA2A ADRA2B ADRB2 AHR AKR1B10 AKT1 ALB AMY1A APEX1 ARG1 AURKA BCL2 BRAF BRD2 CA1 CA2 CASP1 CASP3 CBR1 CD38 CFTR CHEK1 CNR1 CREBBP CRHR1 CXCL8 CXCR1 CXCR2 CYP2C19 CYP2C9 CYP3A4 DAO DAPK1 DPP4 EDNRA EGFR EIF4E ELANE EPHX1 ERBB2 ERN1 ESR1 ESR2 F2 F3 F9 FAAH FABP2 FASN FGF2 FHIT FLT1 GPBAR1 GPR35 GSTK1 GSTP1 HCRTR1 HDAC1 HRAS HSD11B2 HSP90AA1 HTR3A HTR7 IDO1 IGF1R IL1B IL2 INSR ITGAL JAK1 JAK2 JAK3 KDR LGALS3 LGALS4 LGALS9 LRRK2 MAP3K14 MAPK1 MAPK14 MAPK3 MAPK8 MAPK9 MCL1 MDM2 MET MGLL MGMT MIF MKNK2 MME MMP1 MMP12 MMP13 MMP14 MMP2 MMP3 MMP7 MMP9 MPG MPO NEK6 NFE2L2 NOD2 NOS2 NQO1 NR1H2 NR1H4 NR3C1 PDCD4 PDE4A PGD PIK3CA PIK3CB PIK3CD PIK3CG PIK3R1 PLA2G1B PLA2G2A PPARA PPARG PREP PRKCB PRKCQ PTGS1 PTGS2 PTK2B PTPN2 PTPN22 PTPN6 PTPRC PTPRS RAC1 RELA SELE SELL SERPINE1 SGK1 SIRT1 SLC16A1 SOAT1 SRC SSTR4 STAT3 TACR1 TACR2 TERT TLR4 TLR8 TLR9 TNF TNK2 TP53 TPMT TRPA1 TRPV1 TYK2 VDR VEGFA ZAP70

Column: fphar-14-1322181.nxml--Target_name
Caption: ESR1 became the two top targets based on betweenness (rank 2 and 1, respectively). **Table 3**  Top common targets ranked by Degree methodEGFRLRRK2HSP90AA1TP53ESR1SRCPIK3R1STAT3CFTRMAPK1HRASRELAMDM2CREBBPAKT1MAPK3ESR2MAPK8HDAC1LGALS3
Genes (20): AKT1 CFTR CREBBP EGFR ESR1 ESR2 HDAC1 HRAS HSP90AA1 LGALS3 LRRK2 MAPK1 MAPK3 MAPK8 MDM2 PIK3R1 RELA SRC STAT3 TP53
